Paper: PMC7359385
Gene lists read by software from the paper's tables and supplementary files (Rummagene). Names were converted to human gene symbols, whatever the organism studied; row order is not kept.

Column: ijmsv17p1508.nxml--Gene
Caption: key genes in the PPI network among the candidate genes are shown in Table **3**  The key genes in the PPI network, among the candidate genesIFNAR1IL10RBDNMT1TNFSF4NFATC2
Genes (5): IL10RB, TNFSF4, NFATC2, DNMT1, IFNAR1
